Source: Rummagene, which extracts columns of genes from supplementary tables. Genes are given as human symbols even where the study used another organism, and not in the table's order.

Genes (6): HNF1B DNAJB11 MUC1 UMOD REN SEC61A1
Column: main.nxml--Gene
Caption: multigene panel, including UMOD and other genes of interest have been more frequently employed (**Table 1**)  Genetics and molecular diagnosis of ADTKDUMODMUC1RENHNF1BSEC61A1DNAJB11

Paper: PMC9751576
